Paper: PMC12888361
Gene lists read by software from the paper's tables and supplementary files (Rummagene). Names were converted to human gene symbols, whatever the organism studied; row order is not kept.

Column: IANN_58_2625543.nxml-Table_2-Mechanically_gated_ion_channels
Genes (8): KCNK4 TMEM63A TMEM120A TRPA1 TRPC6 TMEM160 TRPV4 TMEM87A
